Paper: PMC12699894 (part 1 of 2)
Source: Rummagene, which extracts columns of genes from supplementary tables. Genes are given as human symbols even where the study used another organism, and not in the table's order.

Column: 13059_2025_3889_MOESM2_ESM.xlsx-Table_S6-Unnamed_3
Genes (1586): EIF4H, PRMT2, NCAPH2, GRHPR, NLGN3, TPM3, ATG101, SMARCD1, SERPING1, MAP4, SUPT20H, KLC1, ABI2, ATP13A4, GOSR1, PPIL3, IFT46, CYREN, KIF2A, ILK, CEP20, PDPN, MCL1, ALG9, CYRIB, RWDD4, RAD23A, SEPTIN2, BNIP1, LGMN, KANSL2, CNOT9, EAPP, HERPUD1, NABP2, SLC20A1, TCF25, BCAT1, CD59, SIRT2, SNAP23, UAP1, CERS5, RAB6A, ARRDC3, SARAF, PSME3IP1, LUC7L3, NDUFAF2, TCEAL1, VPS28, EMG1, NAA25, DNAJC7, EIF4B, ASH2L, ANKRD10, MRPS18B, PHF6, TBC1D23, CNOT1, PPP4R3B, SNX14, APLP2, PRUNE1, RWDD1, PDE4D, UQCRH, SDCBP, RASSF4, FAM217B, METTL26, LARP7, MRPL9, UBA5, FANCL, GPATCH8, FAM133B, PARL, PPP1R12A, ELOF1, PYCR1, ARFGAP2, CLASP2, SF3B2, CHCHD3, ANAPC7, CAP1, HAGH, LUC7L, NFS1, ZNF677, DDX3X, DIMT1, RHOC, EGLN2, SAAL1, CUX1, RPL7L1, ZBED11, PPP3CC, OSBPL9, CAMLG, PPP2R3C, YTHDF2, ATG5, TMEM128, CALCOCO2, KGD4, USP3, COMMD9, NCLN, FAM219B, SERPINE2, PEF1, VPS26A, PSPC1, SCP2, ADI1, GSS, PKIG, DEDD, TPM2, GRAMD2B, QARS1, RFX3, MTFR1L, ZFR, SPP1, DENND5A, MMAB, ASB8, GCSH, ERCC6L2, DDX49, COQ6, MAN2C1, NUCB2, EWSR1, TSPO, NTMT1, CYSTM1, MTARC1, REST, SIRAL1, PPP2R5D, LSM1, ERP29, DYNC2LI1, CALD1, API5, XPA, LTBP3, FOXJ3, CSNK1G3, PSAT1, TREX2, ASCC3, TINF2, FGF14, GTF2I, RNF10, FPGS, PDCD6IP, HEY1, PPIG, ITGAE, DCAF8, SNX4, KATNB1, MRPL47, ZNF821, NFIA, KIAA1191, CUTC, IFNAR2, NFIB, ZNF277, NDUFS3, PLSCR1, SUPT5H, MLST8, SRSF3, ADAM17, HDLBP, HBS1L, SUPT4H1, RALY, SMIM29, ATAD1, HMGCR, NDRG3, RIDA, FIBP, MCCC1, GLUD1, MARS1, TRMT11, PGS1, NFASC, SMAD2, NME4, DGLUCY, NSL1, NOVA1, IMMT, PPP6R3, KRT10, KAT14, TAMM41, MIEF1, ARB2A, ELMO2, UTP6, MUS81, MAGOHB, ARL6IP4, MRPL33, PHF20L1, MRPS28, IPO9, TSPAN31, SORBS1, RNH1, PLOD2, VTI1B, PSMD9, PPIE, SSBP2, RIOK1, N4BP2L2, MEAF6, ARFRP1, IDH3A, UBTF, PDLIM5, APC, PHC3, MTCH2, PMPCB, ULK3, SLC1A2, NT5C2, DNAJC17, RUNDC3A, MRPL16, MDM4, NT5C, TMEM167A, NBN, TCF4, SERBP1, MRPS35, PLD3, NECAP1, NIP7, PRMT1, EIPR1, OLFM1, GOLGB1, UBE2A, MLC1, CEP63, RNF13, FSAF1, PIGH, ABITRAM, FNTA, CDC25B, PRKACB, IRF9, CLDND1, WASF1, TIMM9, LCMT1, PNISR, GABBR1, COPS7A, NCOR2, GORASP1, PRPF40A, OXR1, MPPE1, RBM6, SEC31A, DECR1, RIPOR1, CD164, DDX55, SEPTIN7, TMEM175, GRIA2, TMEM14B, HACL1, SETD5, USP48, RAD51C, TM2D3, CD46, MFSD1, ZNF195, ATG13, HDAC8, VPS29, INPP1, STRAP, UBE2V1, PSMF1, SOX6, MIF4GD, ST3GAL5, PPP1R7, YIF1B, ITM2A, TATDN1, CPNE1, LRRFIP1, TMEM179B, GPBP1, GSTK1, MAP2, CAMK2D, SRP9, NEK1, PTGR1, NFIX, PQBP1, XPNPEP1, ZBTB20, MFF, NUP42, CASP3, CLPX, CELF1, DZIP3, MCFD2, PEX1, ITGB1BP1, DNAJA3, CAPZB, PITPNB, ACP1, PARP6, SBNO1, ALG8, LMF1, SHMT2, C11orf24, ATP5PF, DST, MPI, FCGRT, CHD1L, TOR3A, TMEM106B, MAGED2, TRAPPC6B, EYA1, RBM10, PHF21A, LMO4, DDIT3, DERL2, IFI27L1, VPS37A, ARHGEF2, CCM2, MYL6, ATG4B, LONP2, SLC44A2, MTERF2, BOLA3, SEC11A, CTTNBP2, TRA2B, NFU1, TRAPPC4, PIGF, RCAN1, SLC35E3, MTX1, ZFAND5, MAT2B, ZC3H14, PBDC1, PTCD3, TAF11, FGF12, UBA3, ITPA, AIRIM, RBM25, CIRBP, RBM23, SRA1, HMGXB4, ADD1, SLC41A3, RPP30, PTPMT1, EMC8, SUCO, CHTOP, EXOSC2, MRPL43, JAKMIP2, TMEM161A, ERGIC3, ACAD8, QDPR, NHP2, DDX6, LSS, GLT8D1, AAAS, YWHAZ, TSLIG1, DCX, ETV1, MYL6B, APLP1, RFC4, USF1, SLC35F5, DPYSL2, RBPJ, PAAF1, DUSP11, MEIS1, ATRAID, CDK10, PAM, PPA2, EZH2, TRMU, GUSB, GMPR2, NEMF, COMMD4, GET1, RFC2, STOML1, UPF3A, CDK5, ADD3, POGZ, REX1BD, CNDP2, RPS15A, GOSR2, PRH1, CRYZ, BAALC, BAP1, WTAP, PCMT1, CNTN1, COX16, MRPL22, SDF2, NSMCE1, TOMM34, CLK1, MDM2, VEZT, NEU1, USP54, SF1, BORCS8, ACADM, POLR3F, PIGS, AMPD2, TRAF3IP2, DHX9, ABHD12, BAZ2B, CRELD1, SCAMP3, PLAT, SNX7, AKR7A2, CDC27, ALDOA, ATG9A, PLPP5, RBM3, TMEM50B, SDHC, TMEM134, HIF1A, POT1, DNAJC1, DPH1, SMARCE1, KLHDC8A, PHACTR3, ZNF207, PHIP, DCTN2, TIA1, BACC1, NFIC, ZMAT1, HNRNPR, DIABLO, KTN1, ZNF692, NEK6, PON2, TMX3, SDR39U1, HNRNPA2B1, LAMP2, SUGT1, UGT8, DMAC2L, CDC42SE1, PRKAR1A, OSGEP, REEP2, ZDHHC6, IQCB1, LSM5, TMEM219, COX20, RPE, DNAJC4, SCAPER, OS9, MARCHF1, DRAM2, EMSY, APP, PTP4A2, UNG, MBOAT2, TXNRD1, MBIP, ETFA, STX16, ARPC4, HYI, NPRL2, CUL5, MRPS18C, FUBP1, DTWD1, GPM6A, UBE2D1, CNOT8, TCF12, DYNC1I2, MAP2K5, NDUFS2, TBL1XR1, SDAD1, ELAVL4, DNMT1, NAA15, ARMC1, ARPP19, CCDC90B, ACAT2, CUL1, TTC9C, SH3GLB1, CPNE3, SUMF2, MYNN, ZRANB2, C1orf52, FBXO21, GPATCH4, SS18, AKAP9, CAMK2G, NELFE, VIPR2, IARS1, ADIPOR1, COPS2, DTYMK, RPAIN, MLX, ITFG2, AHCYL1, GOLM2, TUSC3, U2SURP, MECR, ACTR6, ERLEC1, OGT, MAD2L2, TMEM97, DNAAF2, LYRM2, ZNF664, FAM204A, HMBS, CTNND2, EXOSC8, PSEN1, NIT1, MUTYH, EMC4, SNX10, RAMP2, RAF1, TMEM230, VEZF1, LTA4H, RTKN, NUSAP1, SRSF11, COG2, ATP6V0A1, TSEN15, ZNF626, LRCH3, HEXA, SDCCAG8, BCCIP, ACOT7, NT5C3A, TBC1D9B, THYN1, PRTFDC1, METTL22, TRMT61B, SPPL2A, CENATAC, WARS1, CYP20A1, STK25, TP53I3, SNTG1, NAP1L4, CCNL1, ENSA, CDC42BPA, ATP6V1H, CD200, NFE2L2, AP1S2, TXNL4B, DMAC2, CHID1, BUB3, LYPLAL1, HAUS1, KIZ, IFI6, PDZD11, ATF2, WDFY2, ZNF544, GNAI2, STARD7, AHI1, IFI44, TNK2, AARSD1, CLTC, PTS, ST7, ZEB1, UBE2L3, TRAPPC3, TMEM18, CADM2, UGP2, IGSF11, NSMCE2, WDR54, HLTF, ZNF91, CDC42, KIDINS220, SNX22, USP16, CCDC25, PRPSAP2, EIF3I, DPP6, SCFD1, ASB3, NOP16, TSPAN5, RABGGTB, WDR45, ABCD4, DDX59, TPST1, MRPS22, DCAF11, PPP4R1, CCDC59, ARL5A, FKBP5, GOLIM4, ZNF426, PRMT7, NONO, AP2B1, PNRC2, HMGN3, USP1, BRAT1, SRSF2, COPS3, SMC3, NREP, IMP4, PUM1, CLDN12, MED4, ALG5, LDHA, HNRNPC, FAM234A, WDR73, MRPL18, CREB5, SAFB, NUP88, AURKAIP1, TRPT1, ACOT8, USP15, OLA1, POLE4, YJU2B, POLR3C, C12orf76, MPZL1, RBMX, RNF14, SNX13, DGUOK, EIF4E2, EFCAB14, PPHLN1, ILKAP, GGCT, NCAM1, P4HA1, ELOVL5, RHOT2, GNAS, MEMO1, BCLAF1, PGAP1, POLR1H, TMEM170A, FGFR1OP2, ARID4A, HMGA1, ASAH1, ZFAND6, FERMT2, ATP5MF, NTRK3, HSF2, SLC37A3, LAMTOR3, KAT7, PCID2, INTS10, TTYH1, USP9X, NDUFAF6, KIF1B, TCEAL8, SHISA4, PISD, ARPP21, CHL1, DNAJC19, TCTN3, RAB9A, PARP2, PRUNE2, RNF24, CCNDBP1, CCAR1, PPIH, VKORC1, RPP21, CUTA, ANKRD36C, ACADVL, STARD3NL, CRYZL1, R3HDM1, SPAG9, PNPLA8, ING4, GMNN, INIP, ZNF708, P2RX7, ZFYVE21, RNF130, CKLF, TARBP2, PDXDC1, ADGRG1, CGGBP1, NUTF2, RBIS, BBX, CARS1, ATF6, ELP2, KLF6, GYG1, PAFAH1B3, MITD1, PSAP, SREK1, KEAP1, ATP2B1, SMYD3, MINPP1, BABAM1, FNDC3A, MTIF3, POMT1, CBLL1, PDE6D, ZDHHC4, ANAPC5, FXR1, CCDC82, NKTR, BRINP3, SCHIP1, SLC38A6, NOP58, ZNF451, GFAP, HMGCS1, METTL6, PTTG1, POLR3H, MRPS17, BABAM2, ARGLU1, PSMB8, ADPRM, PALLD, DALRD3, POLR1C, GPS1, CNOT2, WLS, WSB1, IP6K2, SPECC1, PRPF39, KMT2E, KXD1, APRT, USP39, HNRNPDL, RFXANK, TRMT1, ZDHHC17, WHR1, NR3C1, FBXW5, TOR1AIP1, PAQR6, SLC6A1, ATF6B, PDE4B, SLC35B2, IVNS1ABP, GRAMD1A, SNX19, LTAP1, BCR, KYAT3, ENOPH1, CFAP97, SLC25A32, CCNH, ANGEL1, LAMTOR5, MRPL37, ZMYND8, FLOT2, NPC1, CIZ1, PCDHGC3, NPM1, AKR1A1, PLRG1, MRPL21, POLDIP3, RPL22L1, DRC8, ALKBH7, METTL3, DGCR2, NSRP1, CAMTA1, ODR4, RMDN3, PABPC1, TSR3, PIK3IP1, DCUN1D4, THAP3, G6PC3, UBE2G1, DTNA, HM13, EPN2, CHCHD6, PFDN1, CRCP, WDR47, PUF60, HNRNPH1, BRD8, HNRNPLL, PSMA1, MTSS2, TIMM8B, UCHL5, FASTK, SFXN1, ZNF181, AK2, PCBP2, PLA2G12A, CFLAR, TSSC4, SCG5, ANXA7, SGCE, NOP56, AMOTL2, TRIM4, GMFB, ABI1, SNRPB2, EIF4A2, NFKBIL1, RNASEH2B, GUK1, MYO10, PIP5K1A, DAP3, BNIP2, GEMIN2, MRPL55, APOO, CLK4, MTF2, TCEAL9, CORO1C, TMX2, WAC, SYF2, CIAO2A, HDAC3, SNRPA1, MTCH1, SMARCB1, F3, PPP2R2B, HSPH1, RBM4, CMC2, LRRFIP2, TUBGCP4, MATN2, HMGN1, RCHY1, HIKESHI, SELENOT, ATXN2, UBE2D4, ENY2, RUSC2, HNRNPF, TAOK3, SLC35F6, SNRPG, GON4L, PLGRKT, MSH2, TRAPPC13, CHMP3, DEK, NT5C3B, NFYB, SEPTIN8, SRSF7, DXO, PLPPR2, TAF2, TXNDC9, NDUFV3, ERCC3, IVD, HYCC1, RIC8A, RBFOX2, PRPF38B, USP5, RNPS1, SCN3A, DNAJC2, MRPL11, MAP3K7, GLRB, CDK5RAP3, MTX2, TXNL4A, UBAP2L, DCP1A, RHBDD2, SLC25A39, MACROH2A1, HIP1R, AZI2, SCAMP1, EIF2B3, GLIPR2, CRYL1, HNRNPK, BECN1, RAB28, CDK16, SAT2, STAMBP, CHD9, TFG, GTF3A, MORF4L2, ZNF410, ZNF143, ASIC4, HDDC2, ZNF76, PSPH, ARIH2, EPC1, LARS1, CAAP1, BLOC1S6, CREB1, FAM177A1, PPP5C, G3BP1, ELOC, MRPL52, PDLIM2, NAE1, DGCR6L, NUDT22, OFD1, ING3, MCM7, RNMT, WDR41, BBS4, ALDH18A1, RAD1, RSRC2, PRRC2C, ISOC2, CSNK1A1, DPF2, ANXA6, RBM8A, TATDN3, PMS1, ILF3, IFT81, NUBP2, LSM14A, SCFD2, NENF, BCAS2, PHF3, GPR17, NT5E, UTP18, RBM39, MSMO1, CTNNA2, TMEM70, SEC61A2, MED17, GIT2, EXOSC3, LMO3, GPR108, LZIC, NLGN1, SRRM1, TAF1C, CKAP2, NAT9, ZNF880, GOLGA4, QKI, ATPAF2, WDR74, PTPA, GABPB1, KHDRBS3, EIF3B, ECSIT, PTPRZ1, BCS1L, PCLAF, HNRNPA3, DHPS, SMARCAD1, ZNF738, ATL1, CEP70, ALDH3A2, SRSF5, CENPX, OPHN1, MCTS1, NFYC, HGS, ASNSD1, RPL15, SLC22A17, PLEKHJ1, ZC3H13, NAGK, SMARCA1, TRPC4AP, MTDH, MTRR, DLGAP1, ASNS, CSTPP1, FLAD1, PSMD5, PUM2, USP14, SELENOF, SFT2D1, CEP57L1, CLK3, FAM32A, HAPLN1, SEC61G, BAG1, TAX1BP3, CHST9, CHORDC1, UBE2F, ZNF302, MAN1B1, UBE2E2, ALG2, BTF3L4, RIMKLB, DBNDD2, ZNF226, DBNL, DPM1, VCF1, SPIN1, HIPK2, EIF2S2, SSBP1, NCBP2, ECI2, DPAGT1, ZC2HC1A, CELF2, HDGFL3, CFDP1, CFAP298, CMAS, TMEM25, JMJD1C, DPH7, PRKAG1, SRP19, ADGRB2, KARS1, NRCAM, TUBA1C, MGLL, HADH, TCTN1, LMBR1, DDX56, CSDE1, OCIAD1, FIP1L1, LEPROT, ASCC1, USP4, PPP4C, TMEM87A, AP1M1, RMDN1, USP33, RRAGB, ARL16, WDR13, OARD1, SKA2, MAPK1IP1L, CTSB, IFRD2, UROD, MRPS18A, TMEM11, MPV17, AKIP1, MRPL28, TPM1, LDLRAD3, ADGRL3, ASRGL1, TBPL1, ATP5F1C, ZSWIM7, NEU4, BEND5, LIMA1, GAPVD1, ASL, ABHD5, PFKM, SLBP, GNB1, CSPG5, TMEM254, XPO1, PHTF2, UFC1, YY1AP1, CIAPIN1, NDUFAF1, OCIAD2, SAE1, RIOK3, ANKRD12, SAFB2, TTC3, ALKBH2, GFRA1, ACSL3, EIF5, MLH1, SCYL1, USB1, IFTAP, UBE2L6, CCDC91, POLB, RSRP1, ACAA1, BRD7, TMEM106C, TM7SF2, MFSD11, ATF7IP, ALDOC, CALU, NELFCD, TIMM44, ALCAM, MARCHF7, U2AF1L4, UFD1, BEX4, MRPL42, MAD2L1, ARMC8, NTPCR, RO60, SLC35H1, SPIDR, IFT38, SPPL2B, ZNF292, MED16, IDI1, NUBP1, NAXD, HNRNPH3, SLC25A11, NKAIN4, IFT22, B3GALNT1, NNAT, ZNHIT3, GRSF1, DGKB, SMARCC2, PTK2, BRMS1, TPRKB, WASHC4, CDK4, MTHFD2, SARNP, ADSL, PPIA, PCM1, ZKSCAN8, ELP5, PI4KB, SRSF6, TM2D1, FHL1, LSM7, AAMDC, DERA, NKAPD1, CALCRL, APBA2, CCND3, ATRX, EEF1D, RAP1GDS1, ANKRD36B, CDK7, HTRA2, NRSN2, ATP5MK, CCDC66, LAS1L, NARS2, YPEL5, CNBP, MRPL40, NAA38, UBE2K, CHMP2A, RAB34, EXOC7, METTL9, TPGS2, NSFL1C, UBE2E3, ERCC8, SAR1A, CEP170, BCHE, SLC35B1, SHC1, HMCES, ADRM1, IAH1, SEC22C, PDCD2, ANAPC15, SYNCRIP, CNOT10, FDPS, CA12, ZNF706, RPL14, SAR1B, RBM34, PHYHIPL, AZIN1, PIAS2, TBCE, KLHL7, APBB1, PLEKHB2, TSFM, SUN1, ROBO1, COPS7B, PPT2, DPYSL3, SMIM7, ECHDC1, L3HYPDH, PCBP4, IWS1, ERCC1, ZCCHC17, ANAPC11, RANBP1, NASP, CTSL, HRAS, NUP35, TCERG1, MKLN1, MIIP, CBX1, DMTF1, POU2F1, TPD52L2, RAB3IP, BRD2, ELP6, ASPH, C2orf80, POLI, PTOV1, TOM1L2, IST1, ELAC2, HNRNPD, MCRS1, LAMTOR2, ELP4, CDCA7L, ZEB2, CCNT2, SEC24C, PARN, STAU1, TNPO1, MAGED1, SIVA1, RBM5, PREB, ARL4A, TMEM120A, SHPRH, CHD4, HMBOX1, DCTN1, TRO, NUDT9, SEH1L, BZW2, MICOS13, SZT2, ALDH9A1, PSMD13, RLIM, THOC2, FAM161A, CRBN, APEH, STMN4, SLC38A1, IL17RB, ELF2, STAT3, ACTL6A, SMARCA4, COA1, SENP6, NDRG2, BRCC3, FCHSD2, SGTA, HIBCH, SECISBP2, SERGEF, STARD3, ZNF384, NGLY1, POP5, PDCD6, EIF2B4, MYD88, CPNE2, MAP4K4, DIPK1A, IRF2, WASHC3, MLF1, BBS2, BTF3, SMOC1, BCKDK, CHURC1, SLC11A2, RSU1, SEC13, CLINT1, FUS, MGRN1, VMA22, SKP2, CCDC28B, TMPO, KDM5C, RBM7, AUP1, NOLC1, GALNT13, TCEA1, ZNF711, CCNC, DCTN4, ARV1, SFPQ, GIGYF2, TMEM208, BCL6, TJP1, MBD5, CBX5, EFNA1, EI24, GOLGA7, ANAPC10, TMEM255A, NFX1, AASS, RARS2, PPM1B, E2F6, DIS3L, USE1, AIMP2, NCOR1, RPN2, MOB4, PLTP, FAM120B, PLPP1, GTF3C5, MRPS5, SULF2, SNAPIN, RAB4A, DFFA, NUP54, DCUN1D5, VDAC3, MAPK10, STYXL1, GPM6B, FAM221A, UBXN2B, RAP1B, YBX1, DDX39A, EIF6, BSCL2, UROS, NDUFAF5, BID, SLC25A40, HNRNPM, METTL17, PSMC5, HSDL2, TFDP2, IFRD1, CADM1, MRPL48, NME7, FBXO7, TIMM17B, SLTM, ATAT1, RBBP7, SEZ6L, APTX, SLC38A2, VCF2, PRPF3, SLC25A36, PDCD4, BSDC1, DPH5, RCOR3, CTNND1, PTRH2, BFAR, SRSF10, CYBC1, LRRN3

Column: 13059_2025_3889_MOESM2_ESM.xlsx-Table_S7-Unnamed_4
Genes (1041): CENPX, IP6K2, GPR108, PAFAH1B3, ACIN1, ITGA6, NUP188, NFYA, HACL1, SPIN3, FNTA, ELMO2, LMO1, GPM6B, TMX2, ILDR2, GTPBP1, PIDD1, ZFYVE21, TUBA1C, ZNF410, GSN, DNAJC6, GIT2, CREM, ZC4H2, RBM7, RBM27, MYO18A, MRPS18A, TMEM218, GPM6A, BTBD3, SLC25A14, GPHN, USP16, JMJD1C, NUBP2, XYLB, AFG2B, CFAP298, ACADM, BEX4, BCLAF1, FLNA, NMT1, ZCCHC10, LRRFIP1, PAPOLA, ANKHD1, ACHE, PCBP2, ZNF138, MAGED2, SNX19, DDR1, MRPL55, ZEB1, RBM23, TEX30, KLF12, BMP1, OSGEP, NHLRC3, TWF1, AKAP13, EFCAB14, MARCHF1, GPR155, PLCD1, DPF1, SLC44A2, ARHGAP12, SETD9, SET, SAAL1, PFKFB4, P2RX7, SMARCE1, ANKS1B, CASK, SEC61A2, PDCD4, EXOC7, ENTPD6, ARGLU1, RBBP6, SNCAIP, EFEMP1, APEH, CTNNA2, FYN, HAPLN1, N4BP2L2, VSTM2A, NKAIN3, PXDN, MKNK1, YIPF1, LRCH3, GPD2, NEO1, PRRX1, PTPMT1, RPE, CDK5RAP2, CDC16, RPL28, SAP130, ACAA2, RNMT, TXNDC11, IRAK4, TRA2B, SLC9B2, NREP, RO60, MAPT, CCDC144A, PTPRS, NFIA, NKAIN4, DPP8, PPP3CA, CHCHD3, SORBS2, PAN2, COLQ, PDCD2, BCAT1, PTS, ZNF85, RIMKLB, CYBC1, OLFM2, GSTM4, MAP2K5, RFX5, GLT8D1, MKS1, OSBPL8, PIAS3, PREB, DPY30, SRSF11, SNTG1, SLC38A6, RAB6A, DHRS1, KIF2A, KCNIP2, PITPNB, CERS5, ALKBH3, UBQLN1, MFF, CAMK2D, AKR1A1, PRKACB, ADSL, CLK4, DNM2, ABCD4, TRPT1, EIF3I, SKA2, U2AF1L4, INSIG2, TMEM116, CRTAC1, DTNB, ZNF34, TRA2A, WTAP, HNRNPC, RPS6KB2, HCFC1R1, AK1, F3, BCAS1, LRRFIP2, FNDC4, DTNA, ZSWIM7, AURKAIP1, ANK2, ELOVL5, CDK2AP1, RGR, THUMPD3, CCDC25, PNPLA8, ZNF75A, SRGAP2, BEST3, TAF1C, GRIK4, PAM, SULF2, TDP1, ZNF638, ACOT9, ZBED11, EXOC1, MTSS2, SPATA7, ZMYND8, ANXA4, ELAVL4, ZNF302, AP2B1, RBM4B, FEZ2, ASCC1, BPTF, MTO1, CIT, RWDD3, BRD8, EPN2, IFFO1, SRSF6, DCTN4, SLTM, PXK, ARHGEF7, TMEM134, RBM10, SYNE2, ZNF226, AAMDC, PIK3R1, TMEM176B, APBB2, ADPGK, FOXRED2, ETV1, VPS13B, NAGPA, TSEN15, CENATAC, CTNS, SLC25A13, HAUS5, SDR39U1, DST, SDAD1, TSPAN6, ZNF821, SORT1, BACC1, GIGYF2, CERT1, ABCC8, SS18, RHOC, SLAIN1, NFASC, ZNF280D, ATF2, TP53BP1, GTF2I, SNRNP70, RNF220, HDAC3, BCL6, IFT20, TARS2, FAAP20, TRIM4, SFXN4, HARS2, CAMLG, RTN1, TBC1D9B, SERP2, DFFA, VDAC3, SRCAP, LAS1L, LUC7L, PSME3IP1, DCLRE1B, ST7, HSD17B14, DPH5, PINX1, ZBTB38, RCAN1, CELF1, ITM2A, SARAF, AP1S2, TOR1AIP1, NLGN4Y, RWDD1, GEMIN7, ASCC2, WDR73, CAAP1, SIPA1L1, EEF1AKMT2, METTL15, ST3GAL6, CLEC16A, ALG5, EIF5A, PARL, TNS1, PACSIN2, ACLY, NDUFC1, FBXO25, GPHRA, ACTN4, HIF3A, ZNF626, ATP9B, CDK6, EBPL, NFIC, ZNF713, UGP2, KLHDC9, ACAP2, RFC1, ZFAND5, MCRIP2, C4orf33, FAM3A, TTC17, DYNC1I2, RPAIN, HMGCR, FAM135A, APOC1, SCYL2, ABI2, NUDT22, GGCT, TRNT1, SNX21, ARMC6, SLC39A13, PROM1, TOM1L2, SCN2A, LETMD1, PDXK, CEP83, HNRNPA2B1, ZNF655, CCNL2, SMARCB1, XRRA1, AMZ1, PI4KB, LMBR1, TNRC6A, ZNF490, CHL1, CLDND1, NTM, AFTPH, FAM120AOS, CUL2, PCGF6, DNAJB5, ICA1, PARP6, RXYLT1, POLI, RAB34, NCAM1, WAPL, SRSF1, AKIP1, EIF4E2, IFT22, TMEM25, SGCE, SHMT2, GADD45G, PSPC1, TNPO2, ATRX, STXBP1, SMAD1, DPM1, SLC19A2, AKT2, CLEC2D, POMGNT2, CD46, PTBP2, ATG4A, RTN4, ANKRD36C, IFI44, CADM1, ARMC10, LSM5, MBP, POLG, PICALM, SLC39A9, USPL1, UBL7, MBD5, VRK3, RUSC2, MEIS2, LMF1, NR1H3, PPP2R3C, BLOC1S6, PCSK7, KIFC3, SLC4A7, RBM39, RAD17, HIPK2, STOML1, NFIX, GZF1, PDLIM5, MANBAL, DDX55, PHTF2, AKAP9, RFC4, SULF1, SAR1A, AP1AR, FAM120B, FNIP1, EHMT1, USO1, RPRD2, PALLD, PKIG, HAGH, ST6GALNAC4, TRO, SLC35F5, NHSL1, MINDY3, TCTN1, EWSR1, PCNX4, TCAIM, DCUN1D4, POLG2, PLPP1, PLSCR1, ODF2L, DDX11, NXT2, LTBP3, CARS2, RRAGB, TPM2, FLAD1, PRKDC, SH3D19, HNRNPAB, ATP6V0A1, PPM1K, TATDN1, MCTS1, RSRC2, PPP4R1, NAXD, ZNF76, CKLF, ITGAE, LCORL, RTKN, CSNK1G3, ROBO1, HPS1, KIDINS220, PPIE, EIF2D, MECR, PLD3, DGLUCY, CD47, HNRNPF, NUCB2, LRRC23, SUMF2, LIG1, PCYT1B, USP28, TAF11, FGFR1OP2, NDRG2, DGKB, TIA1, TMEM181, MTF2, FIS1, MEAF6, GNAI2, SCARB1, MUTYH, ATL1, GPNMB, GBF1, ERP29, CUTC, RGN, ASPH, TMEM150A, RBFOX2, STAG2, CHD1L, CBFA2T2, CHCHD7, UBE2E3, ZDHHC15, FNDC3A, CLIP2, SLC25A40, LDLR, PAFAH1B2, CD200, MLLT10, SPAG9, TRMO, RECQL, UBE2Q2, DCTN1, TAMM41, ZNF419, UBA1, ATR, NAP1L4, MARK3, FAM76B, ZNF195, BCHE, LPIN1, SYNE1, TCEAL8, MIA2, JAKMIP2, ARFGAP3, FBXW7, TRPC4AP, FAM168A, NFAT5, CLASP1, PKD2, BSCL2, THYN1, ATG13, VCAN, SMARCD3, RNF146, R3HDM1, RNPS1, SMARCA1, TTC3, ITGB1BP1, NEU1, USP5, ACAA1, CHD4, MYO19, WARS1, SKP2, PRR3, ALDH3A2, ATG9A, LYPLAL1, DMTF1, MPZL1, APBB1, GAD1, CLIP1, DYRK4, YBX1, ORMDL1, PHACTR4, SPIDR, MAPK10, ACBD5, C6orf52, SH3YL1, GFRA1, MEMO1, SAT2, TLE1, TARBP2, MAP3K7, R3HDM2, CARD8, FOXRED1, TIPIN, DGKG, PRICKLE2, STX16, CLCN6, TCERG1, OXR1, MPI, MTMR2, ZBTB20, NAA16, CAST, MPPED2, POMT1, RPH3A, ZFAND1, AP1B1, PTPRZ1, DRAM2, NAA35, LARP1B, HERC3, INTS14, MTRR, SEMA6D, AP4B1, GGCX, TMEM178A, GLA, EIF4G3, TCF4, LRRC27, CHLSN, UBE2F, MAT2B, UPF3B, KHDRBS3, TUT7, HMGXB4, ZDHHC4, PDLIM2, CYTH2, USP1, SCARA3, CEP63, HP1BP3, PRPF40A, KLC1, SH3KBP1, CAMTA1, AP3B2, AK9, MAPRE3, RNASET2, SMAP1, VLDLR, ILF3, ZMYND11, BAG4, CPSF4, TPM1, TASOR, KIAA1191, FRY, SLC25A29, SLC37A4, SEC31A, CELF2, NRCAM, ZNF521, RSU1, PARP8, ADD1, YTHDC2, PAQR6, DLG2, CYRIB, AK2, CHEK1, OS9, UAP1, CAMK2B, DNM3, ZNF708, CSNK1E, PPP3CC, P4HA1, COX20, UMPS, SMPDL3A, SUPT20H, ABTB1, ATP5PF, TPD52L2, SEPTIN8, RMP64, SESN1, CYTH1, MPHOSPH9, ANKRD17, TMEM237, PSAP, HEMK1, NRXN1, TCF25, PRMT2, ARHGAP21, HDLBP, BID, UCKL1, TPM3, PHC3, MAGI1, AHI1, SEC11A, SYNCRIP, RPP14, GPCPD1, ADCYAP1R1, ZNF738, ARHGEF9, NKTR, SNRPA1, ADGRL3, MGRN1, ELN, CNOT4, FBXO5, GAA, MACF1, DNAJA3, PSPH, FGF12, WSCD1, NME4, LAMA4, HSPBP1, LDHA, MAP4K4, SNAPC2, ACACA, KIF21A, NDUFAF6, UBE2L6, SLC10A7, SLC25A26, SMAD5, RBBP8, MATR3, TMEM255A, GABBR1, SALL2, FAM204A, RNPEP, C20orf96, SMAD2, CASP3, OARD1, CAPN1, PRIMPOL, PTK2, DCC, ACTN2, FHL3, GUSB, DISP1, DMPK, DBNDD1, GOLGA2, FUT8, TMEM175, RCOR3, PPIA, ARFIP1, KMT5B, BCKDK, ITGB3BP, STAMBP, S100PBP, ATP2B1, MLLT3, HMGCS1, CHD9, FAM13B, ATP6V1H, SPART, CREB5, EIF4A2, SPECC1, GRB14, DMAC2, SMARCC2, PPHLN1, RPS6KC1, CMC2, SETD4, PLPPR4, RNH1, TMEM216, AHCYL1, KIF1B, BIN1, EXOSC3, AGFG1, PTCH1, UCHL5, ITSN2, PCBP4, NFYC, SNAP47, FIRRM, COPS7A, TSLIG1, SRSF7, MCM7, CPNE1, PCDH15, RBM38, ADAM22, MAN2C1, CHTOP, C2CD3, ABR, ZNF527, MFSD11, LMO3, APBA2, SEPTIN4, CADM2, BCAT2, ARHGEF40, RBPJ, MAD2L2, APLP2, MRPL22, SHC1, DMD, GTF3A, WAC, ERGIC3, ADD3, HYCC2, AP1G1, CLSTN1, KTN1, TRMU, HOOK2, CDC25B, CYB561D2, DPY19L3, ZNF207, NFE2L2, PLK3, APP, KMT2C, ELP6, CFAP68, SPATS2, METTL3, PCGF3, NEK6, PCDHGC3, MIER1, FLOT2, UPF3A, FASTKD1, OSBPL6, OGT, LMBR1L, TCF12, CCAR1, ACSF3, PARP11, ECHDC1, PORCN, FGFR1, ATP5F1C, LENG8, ST7L, HACE1, ANAPC16, DDX59, CCND3, ANKRD12, PSMD5, ULK3, FBXO22, USP54, ZNF43, TAOK3, NAA25, TMEM128, ATXN2L, LRRC28, DTYMK, RUBCN, NIPA2, CREBZF, GOLIM4, ZNF483, NCOR2, RWDD4, MEGF11, RNF24, SFT2D1, KRABD2, PPP6R2, SLC25A27, SLC25A25, ADGRG1, OCIAD1, SNAP23, ENDOV, VEZT, TACC2, DENND2B, CCM2, LYRM1, BCL7B, ERBB4, MORF4L2, PEAK1, BNIP2, MBD1, ABAT, ATXN2, TMPRSS5, SANBR, RALY, FBXL4, CALD1, ELOC, SCAF11, L3HYPDH, PRPF39, CCP110, MACROH2A1, TJP1, SORBS1, SFXN5, HSCB, NDUFAF1, GOLGA4, INF2, ZNF362, MBNL1, CKAP2, BTBD10, METTL26, RAB30, EFNA1, FAM221A, PHYKPL, NASP, MYL6, ABI1, IRF1, CTSB, KLHL13, HMGN1, GALNS, SLC3A2, DLGAP1, VPS29, NLGN3, KANSL2, CDCA7, SHPRH, AMPD2, ZNF669, AP4M1, ZNF512, WSB1, OSBPL9, PAAF1, ARFGAP1, PKP4, CAPRIN2, TFDP1, ASIC4, HIRIP3, FHL1, HMBOX1, KMT2E, GRAMD1A, BRINP3, CD63, IDI1, ACOT7, ARB2A, ATF7, PRXL2B, ZNF595, TMEM176A, RNF111, SECISBP2L, RABEPK, THBS3, TTC13, CAPZB, PUS7L, MCCC1, GNAS, FPGS, CDH11, DYNC2H1, VWA5A, PPOX, PPP4C, CLTC, ZBTB8A, CNOT9, EMC8, CDC42, SERGEF, TSC1, PTP4A3, TCEAL9, LRRCC1, NTAQ1, FIP1L1, CLASP2, PPP2R2B, ZSCAN26, TJAP1, TMEM69, ZNF559-ZNF177, ISCA1, MAP4, TXNRD1, NFU1, TXNL4B, PDLIM7, METTL6, GOLGB1, COQ4, PLEKHO1, PHIP, PDE4D, NAV2, AMPH
